Gene lists read by software from the paper's tables and supplementary files (Rummagene). Names were converted to human gene symbols, whatever the organism studied; row order is not kept.

Genes (7): AKT2, BRD4, EPOR, JAK3, NOTCH3, PIK3R2, PRKACA
Column: cro-2025-0018-0001-544747.nxml-Table_1-Gene

Paper: PMC11952822
